Paper: PMC7171125
Gene lists read by software from the paper's tables and supplementary files (Rummagene). Names were converted to human gene symbols, whatever the organism studied; row order is not kept.

Column: 42003_2020_920_MOESM2_ESM.xlsx-Sheet1-Unnamed_7
Caption: distribution of the test statistics at the genome-wide level (genomic inflation factor λ = **1**)  Supplementary Data 1
Genes (47): ABCA4, ADGRD1, ADIPOR1, ARHGAP39, C9orf43, CNTN4, CNTNAP2, CNTNAP5, COLEC12, CPEB4, DAB1, DPP10, DRC8, EMP1, EYA1, FMNL2, FOXP1, GPC5, GRM7, IRAG2, KIRREL3, LAMA2, MAPRE2, MARCHF1, MARCHF11, MED25, MSRA, MYT1, NLGN1, NUDT5, OBSCN, PACRG, PDE4B, RAB6B, RNF111, RNF187, RYR2, SETD2, SLC9A8, SPG11, SYNE1, SYNPR, TAF12, TMEM132B, UST, VEPH1, ZHX2

Column: 42003_2020_920_MOESM3_ESM.xlsx-2a-Unnamed_3
Caption: a familial form of severe Buruli ulcer was close to a cluster of beta-defensin genes**2**  Supplementary Data 2
Genes (11): DEFA1B, DEFA4, DEFA6, DEFB1, DEFB110, DEFB123, DEFB124, DEFB128, DEFB129, DEFB132, DEFB134
